Paper: PMC11674109
Source: Rummagene, which extracts columns of genes from supplementary tables. Genes are given as human symbols even where the study used another organism, and not in the table's order.

Column: 13048_2024_Article_1575.nxml-Table_2-Targets
Genes (5): HSP90AA1, JUN, MAPK3, STAT3, TP53

Column: 13048_2024_1575_MOESM4_ESM.docx-0-Compound
Genes (189): ABCC1, ABCG2, ACACA, ACADM, ACHE, ACLY, ADH1B, ADIPOQ, ADRB2, AHR, AKR1B1, AKR1C3, AKT1, ALOX5, APOB, APP, AR, BAD, BAX, BBC3, BCL2, BCL2L1, BIRC5, CASP3, CASP7, CASP8, CASP9, CAT, CAV1, CCL2, CCNA2, CCNB1, CCND1, CD40LG, CD44, CDK1, CDK2, CDK4, CDKN1A, CES1, CHEK1, CHEK2, CHUK, COL1A1, COL3A1, CRP, CTSD, CXCL10, CXCL11, CXCL2, CXCL8, CYP19A1, CYP1A1, CYP1A2, CYP1B1, CYP2B6, CYP3A4, DPP4, DRD2, E2F1, E2F2, EGF, EGFR, ELK1, ERBB2, ERBB3, ESR1, ESR2, F3, F7, FASN, FN1, FOS, FOSL2, G6PD, GJA1, GSK3B, GSR, GSTM1, GSTP1, HADHB, HIF1A, HK2, HMGCR, HMOX1, HSF1, HSP90AA1, HSPA5, HSPB1, HTR1A, HTR2A, HTR2C, ICAM1, IFNG, IGF2, IGFBP3, IKBKB, IL10, IL1A, IL1B, IL2, IL4, IL6, INSR, IRF1, JUN, KCNH2, KDR, LDLR, LTA4H, MAOA, MAOB, MAPK1, MAPK10, MAPK14, MAPK3, MAPK8, MCL1, MDM2, MET, MGAM, MMP1, MMP13, MMP2, MMP3, MMP8, MMP9, MPO, MYC, NCF1, NCOA1, NFE2L2, NFKBIA, NOS2, NOS3, NQO1, NR1I2, NR1I3, NR3C1, NR3C2, ODC1, OLR1, PARP1, PCNA, PGR, PLAT, PLAU, PON1, POR, PPARA, PPARD, PPARG, PRKCA, PRKCB, PRKCD, PRSS1, PSMD3, PTGS1, PTGS2, PYGM, RASA1, RASSF1, RB1, RELA, RUNX2, RXRA, RXRB, SCN5A, SELE, SERPINE1, SIRT1, SLC2A4, SLC6A3, SLC6A4, SOD1, SPP1, SREBF1, STAT1, STAT3, SULT1E1, TGFB1, TOP1, TOP2A, TP53, UGT1A8, VCAM1, VEGFA, XDH, XIAP
